Paper: PMC3502023
Gene lists read by software from the paper's tables and supplementary files (Rummagene). Names were converted to human gene symbols, whatever the organism studied; row order is not kept.

Column: ECAM2012-570948.nxml--Gene
Genes (6): CD36, FAS, G6PC1, KLK15, PPARA, SCD
